Paper: PMC11497760
Source: Rummagene, which extracts columns of genes from supplementary tables. Genes are given as human symbols even where the study used another organism, and not in the table's order.

Column: ALZ-20-5861.nxml-TABLE_1-Candidate
Genes (5): IL1RN, SPP1, GFAP, CHI3L1, SERPINA3

Column: ALZ-20-5861-s005.xlsx-CSFProteomics_SD2_D4Dm1-Unnamed_1
Genes (2456): MEMO1, CCDC50, CCDC124, CYB5R2, C2, GRB2, ANXA11, TMPO, FKBP7, PLD3, COPS4, RPS7, WDR49, STXBP2, VPS26B, TRAPPC5, HDDC2, SEPTIN2, CHMP4B, NELFCD, CBLN1, ART3, ACIN1, TRIM60, CYCS, NEO1, MPST, ENO1, NUDT5, IGBP1, RAB5C, TFG, EIF3M, SND1, DDX17, GSTM4, PAEP, ANKRD13D, SNX27, RELA, DIPK2B, EPRS1, HNMT, CTBS, FH, RHOA, SF3B3, RABGAP1, PLXNB1, OSBP, COL11A1, NPLOC4, RELN, SFPQ, EPS15, NRCAM, CNTNAP2, ARHGAP4, SUMF1, FNDC1, EIF5B, MDH2, CTSO, CCM2, CACNA2D2, FBLN1, TLL1, MIA3, RSU1, HMGB3, FLII, ARCN1, RPL35A, FABP7, NTRK2, ACTR2, ASPH, CES1, CNTN2, CLMN, CASP6, IGLL1, AP2M1, MSTN, LCN15, RWDD4, COPB2, H1-10, TOP1MT, CNTN1, PCMT1, BOLA2B, NAA15, SEPTIN7, ANK2, MILR1, GARS1, HDLBP, PAPLN, TBCEL, RNASE3, LAMC3, SGCE, CD163L1, ADAMTS4, PTPN1, CBR1, NHERF1, VLDLR, CPN2, VAT1L, SRI, PCSK1, RAB21, RNH1, BTF3L4, DNAJA2, PTGES3, SRSF10, RANBP1, GRIN2B, HINT1, PITHD1, XPNPEP1, PARVA, DGCR2, ZNF160, LRRTM2, ITGBL1, BPI, PIANP, EPB41L1, ACYP2, PDIA5, PINLYP, NIT2, DSTN, TSN, TYROBP, ITIH1, STEAP4, EIF4G1, EFNA5, CCT4, PLS3, CKB, HPX, SAA1, BLOC1S2, RPS23, PSMD13, YWHAB, UNC80, ANP32A, DLGAP4, ENPEP, CANX, DCTN1, DYNLL2, BLMH, PROZ, FAT3, HEPHL1, KPNA1, CCDC27, GALNT16, KLKB1, CLASP2, EIF1AX, AGT, LASP1, PTMS, SRSF5, CRTAC1, PPP6R3, CAVIN2, LHPP, SEZ6L2, NUMB, PSMA2, SRSF1, GGT5, ILF3, MMP9, SCFD1, NXPH1, KRT10, MOV10, ATG3, PNKP, KIF16B, PROCR, TNFAIP2, C16orf89, RBP1, TARS1, COL6A3, PSMA5, LMNB1, EEF1G, IL2RA, MOG, PCSK2, UNC5B, ORM1, C5, PHGDH, STK10, WARS1, EHBP1L1, NQO2, CFAP44, ZNF318, ALDOB, PTPRE, COL6A1, COPG2, RANGAP1, NUDT18, AK2, PLG, RPL7, GAA, SPAG7, CCT2, NASP, TNC, SEMA6A, ZNF84, WNK1, FGFR1, GPC5, H2BC12, FUCA1, SERPINB1, ENPP6, PSMC6, FAM114A1, DNAJC10, SMOC1, ANTXR1, DPYSL5, RARRES1, CTSH, SPP1, SORT1, MAP4, RFTN1, CADM4, LMO7, SERBP1, RAN, EIF4G2, LSP1, SPTAN1, ASAH2, REPS2, SCIN, SERPINA5, RPL6, EFL1, RGMA, HDGFL3, WDR1, PDXK, BTF3, RAC1, BDH2, YWHAZ, PLA2G7, CCT5, EZR, UVSSA, CGREF1, GYG1, ZFAND6, REXO2, YWHAG, ESAM, PRICKLE3, SERPINA9, UBE2N, CBLN2, SCUBE2, DDAH1, NAGLU, RPL18A, CBX3, FLT4, ACTA2, CHMP5, ARPC4, GNPTG, FGA, DDB1, GLG1, C1R, LAIR2, MMP8, FETUB, CASP7, DDAH2, CHAD, PCYT2, OAF, PRELP, PCYOX1, SLC4A1, ADAM22, CNTN4, FNBP1, CCT7, DOCK9, CNMD, GDI2, TBCE, LTBP2, PLCB3, IMPA2, PSMC1, ADPGK, PTER, NAP1L1, UBIAD1, GPC1, NEGR1, CAPG, NTM, PPP3CA, ACYP1, BST2, CAPZB, B4GALT3, PM20D1, MGP, THRAP3, EIF3J, MAPK1, HK3, HSPA6, EVI2B, CDH23, DPP3, DYNC1I2, GALNT2, CLIC4, SOD3, SPOCK1, KDM1A, ADO, FAT1, TAGLN, SEC24B, PPIL1, USP9X, SH3PXD2B, FGG, A2M, SETSIP, CARS1, TDP2, MAP9, F13A1, PSMD9, CXCL12, MYMK, NAPA, QPRT, QNG1, GBP3, XPO1, AK9, NCF2, TREM2, CHID1, ETF1, CCDC160, EFEMP1, PSMD5, RIGI, ITIH4, MSANTD3-TMEFF1, GALNT9, RPL4, CAPRIN1, SLC2A12, MAT2A, GALT, NPEPPS, TGFBR3, SCG2, APOA2, CADM2, FAIM2, PPP5C, OGT, APLP2, TMEM132C, GOT1, RHOB, MED12, SMARCC1, IFI6, CD74, FAM20A, TBC1D2, COL2A1, TUBB, XXYLT1, SPAG16, SMYD5, DHX16, ZDHHC6, CLU, ADGRE5, FABP3, CD14, PLTP, PALM, SEPTIN8, NUDC, RPL31, LEKR1, PEDS1-UBE2V1, IQGAP1, PHIP, ABHD14B, NADK, MATR3, S100A10, RRBP1, GLA, MRI1, EDIL3, LSM3, PPT1, MATN3, RAB35, PIWIL1, ERICH3, APIP, PAAF1, MVP, CNOT1, GNB4, ANXA2, GPD1L, NTMT2, HYOU1, HSP90AA1, FUBP1, VAV1, CPA4, MBL2, COL1A1, HSPE1, DENND3, VARS1, EML5, HMSD, FGL2, CHMP4A, GUK1, ALDH1L1, EPHA4, KPNA7, PSMB3, CMPK1, ICOSLG, IFNAR2, MGAT5, CARM1, PPM1B, RABGGTA, CTSF, NUDT9, TFRC, AIP, CUL2, GMFG, SPATA31H1, HNRNPK, FAM184A, PCDH9, PTX3, PLA2R1, GNPDA1, ICAM1, APCS, ADK, SELL, SLC38A10, EFHD2, WFIKKN2, SP100, RPL36A, PHPT1, ACTN1, AIF1, JPT2, COMP, ASPRV1, NBL1, RAB11B, SYNE2, TRA2A, OMD, ENOPH1, LAP3, SH3KBP1, FCGBP, EHD1, ANXA6, RBKS, GLUD1, DNAJC27, TXN, CD58, C8G, MYOF, PKM, PLAUR, HNRNPA1, RHOG, SZRD1, GBA1, TMED2, GPR179, ALAD, NME2, BOD1L1, TGFB1, PSMB2, GAPDH, NIN, TLN1, NOMO2, ANXA1, MAPT, NOP56, GCN1, KIT, GALNT13, NAPSA, KTN1, TAPBPL, PGP, SPINT1, SRSF7, FMOD, S100P, LGMN, ADAR, SRM, MAML1, NRXN2, DPYSL3, NONO, VCL, CDH18, NCAM1, VPS13B, RNASE4, CD2, HAPLN4, GNB2, GGH, TRIM54, EEF1B2, CALR, PLAT, SEMA7A, RBBP9, SAA4, SLITRK4, FCN1, NFASC, PCSK5, HBB, SEC24D, H1-8, IGFALS, CNTNAP3B, PDS5A, VCAN, MAN2B1, MCRS1, APOA1, CPM, ADH5, AMPD2, PYGL, CFL1, B3GNT2, TSNAX, TLR2, EIF3C, CTNNA2, FKBP3, ATP1B1, PROC, LY6H, SERPINE1, RASGRP2, CELF2, KLC2, ZG16B, THBS3, KAZALD1, ATL3, ARHGAP1, KRT5, SF3B4, HMGN3, MET, GSTM3, NRDC, TFPI, FSCN1, ROCK2, HLA-DPB1, RTN4RL2, KCNAB2, C7, ARHGEF1, PLAA, PPA1, FN1, CDH15, WDR44, MGAT2, TRIM29, SEC23B, CAPNS1, EPHB2, GM2A, ENG, NCDN, PRRC2C, SERPINH1, PCSK9, S100A8, DAG1, GSDMA, IGFBP6, RAB29, EIF2S2, SERPINA3, UBE2I, NMT2, MYL3, USO1, CD7, C6, CRISPLD2, H1-3, CSE1L, GRN, REEP5, FGL1, AEBP1, MYO18A, PEX1, RBM26, NUDT2, SDF4, LMLN, DRAXIN, CDH13, ATP2B1, RPS9, ARHGAP5, COL4A2, FNIP1, DCTN2, HEBP1, PDGFRB, ADAM19, QDPR, MMP1, NRP2, SPN, TREML1, ADAMTS3, SLITRK1, OSBPL9, ZNF823, STRN, PSAT1, QARS1, CR2, SSNA1, APOA4, BIN2, FRRS1L, PAXX, HNRNPR, LGALS1, ACTBL2, PSMD7, COL12A1, PIN1, NMRAL1, SLC4A7, SMPDL3A, GPI, UBA2, PDXDC1, PFN2, APPL1, SERPINA12, MMP14, FRZB, GASK1A, HGS, DDX39A, MESD, PTGDS, BAG5, RETN, PDCD6IP, SERPINB9, KRT17, ADIPOQ, HNRNPA3, NPTXR, LBR, ATP6V1A, PIPOX, MSN, MRPS16, PSME1, TCEAL3, GNB1, CD99, ACTR3B, VPS13D, MPO, DNAJB12, DHRS7, RELB, TUBB4A, SNX6, PABPC4, UFL1, ITGB2, CNDP2, ADAMTS1, SDC2, MYLK, AARS1, TMF1, HLA-F, LSM14A, RPS24, SCN5A, NCAPG2, PON3, EIF5, CALB1, MYOC, PALM2AKAP2, PSME2, HTATSF1, SPARC, ANXA3, ADAM17, ARHGAP27, ECH1, CHST14, YBX1, PRSS21, HEG1, IGSF10, OTUB1, LPL, EEF2, CDV3, SRGAP2, ECRG4, ARRB2, CDH8, PLXDC1, BRCA2, GLO1, PTPRN2, SIAE, MAPK4, GLRX, PPP1R12A, HAVCR2, API5, KLC1, AHSA1, MDK, CTSG, VPREB3, HCLS1, KPNA4, GALM, PTPN11, BROX, FAP, SNED1, KIAA1671, HEATR5A, C4BPA, LTBP1, SF3A2, CLEC11A, ACBD3, TCP1, MAGED2, CUL5, DAAM2, LRRFIP1, ATP11C, DET1, DSP, EIF4B, SNAP91, GDPD4, RANBP3, SRGN, NPTN, PTPRM, NEFH, ADAMTS8, ARMC2, TKT, TIGD7, IL6R, CDH11, PSMA7, STIP1, TEX11, TF, TRAPPC3, LAMC1, CMBL, YBX3, IGF1, ENO3, CNN2, WDR81, ATP6V1C1, MYDGF, PON1, TNFRSF1B, ZYX, STKLD1, BRI3BP, C11orf87, OPTN, SERPINE2, RPIA, CD9, SERPINA1, GLUL, ADAMDEC1, MTHFD1, LYVE1, LBP, APOH, RALY, HK1, CLSTN2, RACK1, IQSEC3, SPARCL1, PIN4, UBASH3A, HARS1, WDR48, HGFAC, DYNC1LI1, COPB1, GOLPH3, COMMD4, ADAMTSL4, RPS19, HNRNPA2B1, HPRT1, HLA-DRB1, EIF4A1, HP, SIL1, RPL19, ANGPTL7, ATP6V1B2, GSTM5, APOC4, STX4, SERPINF2, NUDCD3, SRPK2, SPINK1, AKR1B1, BCAP31, RPS6KC1, CELA1, NID2, ALB, CDK5RAP3, MSTO1, THOP1, USP7, DNAJC13, ARHGDIA, HAPLN3, HK2, HECTD1, LDLR, ACHE, GALNT1, CPZ, NRBP1, CTNNBL1, CAT, CFDP1, LAMA3, PPP1CA, IFIT3, PTPN12, BCAM, CDH7, BCHE, NRAS, AOC2, UBE2K, FGFR3, F2, NFKB2, HEXA, NT5DC1, CASP10, ECM2, PCP4, GXYLT2, AHSG, PRPS2, HTRA2, TNR, SLC39A6, VASP, ITGAL, GALE, SHBG, SSB, C11orf58, GSTO1, FLNB, WDR62, SPOCK2, STAB1, ILK, MMP19, VAPA, YWHAH, UBA5, PCDH1, ATF6, SERPINB10, TMBIM1, ITIH5, PRUNE2, APEH, COL4A1, NECTIN1, STXBP1, AP2S1, HNRNPU, SART3, DPYSL4, LTV1, COPA, ST8SIA3, BTD, TMX4, LPXN, SH3BGRL, PSMA3, USP5, SHFL, RPL29, CHMP6, FGFR2, CNBP, KIAA1549L, TPPP3, GLOD4, CD81, DNAI7, FKBP4, GPLD1, ATP6AP1, NME1, LOXL1, S100A6, PI16, LRP1, IGSF8, ENDOD1, GYPC, BORCS6, NPTX2, GMPR2, AGL, KPNA3, VWA5A, FABP5, PGM1, GSR, PSMD1, CALY, ENAH, B3GNT7, RNASE6, ARPC5L, PNP, TES, PILRA, CNTN5, CPVL, EIF1B, GPC6, NSF, GNAI3, ERAP1, IGFBP4, GSDMD, HEXB, RIC8A, RPL9, DNASE1L2, CORO1C, TXNRD1, SASH3, PPM1G, IGFBP5, LRRC47, RPL5, OGFRL1, KARS1, FBLN5, CCK, ANKRD12, IGSF21, ACP6, STOM, CNRIP1, CRLF1, NES, FLRT1, PRDX4, QPCT, CPQ, CHGA, ANKRD1, STX1B, TDP1, CNTFR, XDH, MAGED1, EXTL2, MFAP4, NAGA, HSPA8, F12, PPBP, ARPC2, ADGRG4, NIBAN1, TAP1, PRKAR2A, IDE, DPYD, UGDH, PA2G4, LRP11, NDRG1, KRT24, PEA15, F5, PFKP, EIF4E, MFAP2, RPL35, MT3, MEGF8, DNAH8, VIM, SERPIND1, KNG1, CLSTN1, GFRA2, CD109, PTBP3, ATF6B, ADA2, GAP43, IREB2, H2AJ, FAM107B, DYNC2H1, PRKACB, AIFM3, RCN1, RAB7A, M6PR, NCF1, YLPM1, ECI1, C8A, SLC39A10, TMED9, B3GALNT1, ANKRD17, FAM20B, HNRNPC, DSC3, EIF3H, CD99L2, DNPEP, HTRA1, H6PD, PYGB, GSPT1, TPM1, PARP9, SAE1, CTSC, MMP3, LCN2, C1RL, FLT1, TJP1, SAMHD1, RRAS, SYK, PPP2R2A, LRRFIP2, RPS3A, YKT6, KCTD12, PSTPIP1, CSDE1, CTHRC1, ARHGAP45, IFT81, RPL10L, CRK, ABI3BP, NBR1, RPN2, RTN4R, SSH3, VCP, TINF2, JAM3, AKAP11, FKBP5, PAICS, TRIP10, ABRAXAS2, GOLM1, DEFB1, DCK, ANKRD2, PTK7, BAG6, NAP1L4, ADGRL2, GGACT, MED18, IFNAR1, DLD, CTSZ, SEMA4C, PRRC2A, SELENOM, NAA10, PSMA4, ALCAM, PRDX1, GSTP1, RALGAPA2, POMGNT1, ARPC1B, SIN3A, CBFB, PMM2, TAGLN2, LUZP2, CHI3L2, MST1, PKDCC, SLC38A6, PSMB5, SERPINA6, NOTUM, BAG2, PSAP, ADAM9, SEL1L, RPS27A, PENK, NCAN, RAD54L2, PDLIM5, CASP1, PRNP, GNE, ITIH2, TPI1, CLTC, EPDR1, RPL24, STK3, MAN2A1, CCER2, SERPINC1, OGN, GALK1, SERPINA4, TRMT112, SIRPB2, YWHAQ, NECTIN2, GSS, RNASEH2B, RECK, USP47, GPKOW, DPT, GAS6, MYO1G, CAP1, STAT1, EMILIN1, HMCN1, PTPRD, NLGN2, ABCF1, DCC, CAB39, CSPG4, FAT2, ZC3HAV1, WDR89, GCA, IGLON5, PRKAA1, PLOD1, RNASE2, PRDX3, RPL27, BUD31, MANF, CHL1, NNT, AHCY, TAOK3, SLK, NEK7, CRISP3, ECE1, NPPC, ZRANB2, CACNA2D3, DIAPH1, RPS10, EGFLAM, PDIA2, LSAMP, ATP6AP2, LAMP5, SLC12A7, HLA-A, NCKAP1L, RRAS2, VSIG4, ACTN4, GPNMB, RBM4, SCYL1, VSTM2A, CA1, PSMA1, KIF14, YTHDF2, APLP1, OLA1, ROBO1, SEC13, RPL30, ICAM5, MCAM, CNP, GNPDA2, FABP1, RANBP6, RPLP2, GOT2, S100B, RPS4X, PPM1A, MCMBP, CCT6B, ITPA, SETD7, PRDX5, TNPO1, CAPS, CD163, PTPN6, VPS35, CFHR5, PFN1, CLSTN3, TWF1, AP3D1, RGS10, APEX1, HNRNPH1, HPCAL1, GLB1, CSK, RBM25, SEZ6, PRCP, RPL27A, TNXB, SEMA3B, TRA2B, SOD2, EVC2, SORL1, PGBD1, ISLR, HSPA13, STRN3, CRP, FAF1, EIF3B, ALPL, MEGF10, SEZ6L, COL5A1, WDFY3, CCDC88A, BMP1, DCN, ST13, IGF2, ENO2, ELMO2, PAK2, RAD50, VPS29, RCSD1, DKK3, NT5E, PDIA6, TIPE2, BPGM, LRCH4, NELL2, RAD23A, IFI30, NAAA, MAPKAPK2, TMEFF1, PODXL, CBX1, HAMP, EPHA5, PPP1R7, CRLF3, MASP1, PGA3, APAF1, ZNF676, UBE2R2, SULF1, UBE2L3, COPS7A, NTRK3, CD82, ALOX15, PTPN2, HNRNPH2, SEPTIN10, SYNPO, CDK5RAP2, UTP4, ITGAM, GOLIM4, GCLM, PPP6C, RAB8A, IFI16, HSPG2, ADPRH, CPD, CDC42, ESD, HLA-B, PML, RTN3, TGOLN2, WAS, NRXN3, MAN1A1, FABP4, DSG4, UBN1, CHORDC1, EFCAB14, F10, FGR, NICOL1, PSMB8, RPS6, IQGAP2, FBXO22, ADAM15, PPM1F, ENTPD6, IPO7, LSM2, TBCA, STRAP, ATP6V1G1, SNAP23, DDR1, PTN, DEK, RPL15, ACTR1B, SPOUT1, PRSS23, TNFAIP6, SUMO2, NIBAN2, NANS, LUM, FDPS, LINGO3, DNAJC3, LIG4, PPP1R9A, CP, GBX2, RCN2, EEA1, TUBA4A, CYBRD1, ARHGAP17, FAM3C, EIF1, PEBP1, KYNU, SPR, VTN, TOM1L2, C1QC, DRAP1, CA2, PXN, AKR1B15, ANXA5, CLEC3B, UCHL1, RPL14, HMGCS1, LAMB1, LUC7L3, PLD5, CLIC1, CLC, TBCD, APOC3, ATR, MRC1, SMAP2, PEPD, CXCL16, CFI, TCN2, DCTN3, FSTL5, CNTRL, ECM1, ATP6V0A1, H1-4, PIP4K2A, FIS1, OAS2, MRTO4, CLN5, PSMA6, PPIB, CD93, TMA7, MAPK8IP3, PCK2, COL15A1, FHL1, TPM3, ITLN1, ANXA8, APOF, GASK1B, RARS1, HBA2, TMOD3, CS, ETFA, PDLIM4, CTTN, LY6E, STK38, SEMA3F, CAMP, FCGR3A, IDO1, HEXIM1, RPL23A, SOX14, PSMD10, DPP10, ZFHX3, CD276, SDC4, COPG1, RPL23, DRC11, OGA, A4GALT, KCTD8, MTDH, B3GAT3, G3BP1, SF3B1, XIRP2, CAPN3, EFNB2, EIF2S1, ITGAX, EFNB1, FMNL2, EIF3I, RCC2, VPS26C, ARHGAP18, ADD3, TGM2, TGFBI, GALNT3, GMPS, ACP3, PAH, RAB1A, CETP, NXPH3, SMC1A, COL4A6, GGCT, FSTL3, RALA, PECAM1, MAP2K2, NUDCD1, TRAPPC11, MIF, CA4, APP, NRP1, TPP2, MTHFD2L, FLCN, ASL, PSMC5, BSG, CTCF, AMPD3, PADI4, ST3GAL4, ERH, APOE, NPDC1, PKN2, LRRN1, EHD2, CACHD1, B4GALNT1, MERTK, CALB2, RPA1, SLX9, EMILIN2, LCP1, RARRES2, TTR, ARF4, AP2B1, HNRNPUL1, TAGLN3, ITIH3, HUWE1, RPS20, KRT25, MNDA, LRPAP1, NEFL, KPNB1, MYH9, SEMA4A, MSH6, NT5C1B, SOD1, WDFY4, VSIR, GBE1, PTPRZ1, ECHDC3, ERBB2, PLEK, FBP1, FOLH1, CD55, DNASE2, TPM4, OLFML3, RPL13, CD177, ADGRB3, PPP2R1A, CLTA, ESM1, SERPINI1, PPP2CB, CA8, LOC102724023, EIF2A, GOLM2, CDH4, PDIA4, GALNS, PFKL, NPTX1, PFKM, RO60, CTNNB1, POFUT4, ADGRE1, EIF5A, SPTBN4, VTI1B, CCAR2, TSKU, ENPP5, NPL, ANXA4, SLC5A5, CST4, APOL2, MPZL1, HRG, CHD3, GIMAP8, CALU, CLP1, GLTP, VPREB1, SIGLEC1, GIMAP4, ATP6V1B1, CD38, PRX, RAP1B, SIRPA, MFGE8, EIF2B1, PRKAR1A, PLBD1, RDX, SIGLEC11, PRR5L, CRABP2, POSTN, EML4, CCL19, EEF1D, RPS18, FLNA, SCRG1, CLEC5A, BPNT1, FCER2, ERO1A, SRPRA, ENPP4, POLR2B, CPPED1, RNASE1, CDH6, CZIB, MAT2B, GNAS, ALYREF, FASN, S100A9, ANGPTL4, EPB41, NRN1, AP2A2, MYL1, FAS, FSTL1, BUB3, HS6ST3, ADAM10, FAM50B, APOB, EIF2B2, UFD1, SEMA6D, ACAP2, MDH1, SMOC2, DOK1, SLC26A2, PLXDC2, RRS1, ZNF627, UBA6, ATP5F1A, DPP7, HLA-DRB5, IGLL5, H4C11, CREM, KLK5, GFUS, PABPC5, CREG1, GGTLC2, ALDH7A1, PRG4, HYAL1, TCEA3, CAND1, PIGR, RPRD1B, STK31, GPX5, AP3S1, TXNL1, G6PD, PPIA, GPR37, GALNT10, PROS1, CHMP2A, CFH, ACTL6A, LMAN1, NPEPL1, SORCS1, DDX39B, PZP, GNL3, MAN2B2, PAM, IL1A, FUS, EIF3D, IGF2R, ELP4, ATE1, CCDC38, CD5L, HPD, VWF, TAX1BP3, C5orf15, GNG5, GFAP, C1S, GNAT3, TWF2, JAML, CXCL8, RPL13A, VAT1, WEE2, CPE, FBLN2, TRIM21, GBP7, TPX2, TNFRSF1A, CYRIB, PFDN2, CDH1, RNF213, GALNT7, DHX9, DES, ASAP2, TRIM28, APOC2, ANO6, IARS1, AOC3, LDHA, TARDBP, H2AX, CANT1, FLOT1, VMO1, ADAM33, TIA1, PITPNB, CMA1, GPR37L1, NBEAL2, PITPNA, DDX1, FGB, ZNF333, ERVMER34-1, PCOLCE, HLA-DQA1, GPX1, TAF15, EHD3, KRT1, SPINT2, FTH1, NSD1, MARS1, SCG5, COL10A1, FKBP15, NAE1, PIP5K1A, MAP2K1, TACC1, PGLS, SEC23A, OPCML, C1QTNF3, TUBAL3, ITGA2B, SLITRK2, AKR1C1, CD59, CORO7, SERPINB2, RNPEP, MANSC1, PPP1R2, NAGK, MASP2, MAN2A2, DYSF, OSTF1, RPS16, HNRNPD, HDGF, BTN3A1, IL1RAPL1, PVALB, CLIC6, SKAP2, FCGR1A, HBEGF, UBE2V2, TUBB2A, TOPORS, HMGB1, RAB1B, MELTF, KLK6, MARCKSL1, CUL1, ASAH1, L1CAM, EGFR, RPSA, TAC1, RPS12, SPOCK3, HIBADH, CAD, SELENBP1, FPR2, UNC5D, PCNA, TIE1, DBNL, HSPH1, GIGYF2, SMARCB1, ANXA7, LIPA, PADI2, FIBIN, SEPHS1, PAPSS2, EPB41L2, ATRN, SST, CSRP1, LAMA2, TPM2, SRA1, ANP32E, BIN1, DNMT1, ERP44, PAPPA, CLIC2, DEFA5, SUCLG2, ORC4, CAST, SERPINF1, SLC4A4, RBMX, CCT8, CHRND, NAXE, CCT3, CES2, MMP2, COTL1, AXL, CRYAB, RAB5A, LSR, AZU1, ANO2, NANOGNB, HMGN1, OTUD7B, RBBP7, SULF2, HAGH, GUSB, MED13L, GGPS1, KHSRP, ISLR2, NEFM, PLIN3, C4BPB, EPB41L3, TYMP, GSTA3, ARHGDIB, CCDC80, TIMP2, S100A4, RAB10, FCN3, HSPD1, SERPINA7, CST6, PRKAR1B, MYH10, MADD, SARNP, FERMT2, BGN, CHI3L1, IGFBP7, GSN, GPX4, CD300LD, THBS4, NPC2, RPL3, SCN2B, CAPZA1, NUDT4, GPT, THYN1, SRSF4, ACSL4, RNMT, SLC39A12, EIF3K, RBBP4, NTNG1, NUF2, ATP9B, DOCK8, DCXR, MACROH2A1, CFB, USP14, METAP2, METRN, EEF1A1, RAB11FIP5, PLXNA1, PPP1CB, AK1, SLC39A14, ZSCAN5B, TXNDC5, RMDN3, TRH, MAPRE1, PIK3AP1, UGP2, SPAG9, BMP6, SEPTIN3, BCLAF1, SEPHS2, ALDH9A1, CTSD, ERO1B, TBC1D13, NUFIP1, CSF1R, MYCBP2, COL3A1, PLP2, HMGN2, PEBP4, OMG, LMNA, ITGA11, DSC2, ST8SIA5, TBCB, FKBP1A, APMAP, HMOX1, MICAL1, RPL7A, CNDP1, PACSIN2, CFHR4, C4A, P4HA1, LRP8, OLFML2A, MINPP1, MAPK14, PDLIM1, REG1A, EPHA7, ACTR3, RPS26, NID1, PGM2, CRB2, TMEM132A, PPID, OLFM1, TPRN, TUFM, CNPY3, TPP1, CCT6A, AKR1A1, ATP6V1H, ST3GAL1, ATL1, ZNF76, CYB5R3, STMN1, IDS, MTR, B2M, NRXN1, PPP4C, MAN1C1, MMP17, PTGFRN, PTPRC, CADM1, KPNA6, H2BC17, S100A7, PPIC, NELL1, CA14, ACSBG1, SHTN1, DCTN4, CHIT1, ST7L, RAB2A, PALLD, U2AF2, CLCN1, DOCK10, PBDC1, LMAN2, SNX1, SERPINA10, LXN, CSF1, PSMD14, PDIA3, DOCK2, COG2, PSMD8, PLA2G6, PRKAG1, LGALS3BP, SNCA, PCDH17, ACAT2, LCAT, CHGB, F9, PSMD11, COPZ1, LOXL3, TALDO1, HLA-DPA1, CRABP1, HLA-DRB4, RPN1, ADSS2, EFEMP2, SETD3, LTA4H, EIF6, B3GNT6, SERPINB6, RPLP0, UPP1, PTGR2, AMY2A, FKBP9, SYT2, PSMD3, FAM20C, RPL10A, PNPO, NDRG2, RAD23B, RPS8, LYNX1, KRT9, CFP, OLFML2B, EIF3G, UBA1, GPS1, ELMO1, SNX5, ARF1, CD53, ARHGAP25, SPANXN4, CSMD2, C1QTNF1, HIP1, CORO1B, SPON2, AFM, P4HB, ENPP2, APOC1, TNFAIP8, F13B, OLFM4, CHST15, LRG1, IRF2BP2, DPEP3, DYNLL1, HLA-DRA, UGGT1, GFPT1, TBC1D22A, EIF3E, HMGB2, APOM, ABCE1, ATIC, PUF60, CACNA2D1, NMI, PLCG2, ATP1A1, YWHAE, TRAF3, TXNDC17, RALGPS1, GPATCH3, CCN2, IL1RAP, DSC1, DFFA, PGK1, ADGRB2, PPP1R9B, ARF5, PRRT3, SPON1, RPLP1, PGLYRP2, QSOX2, CPB2, LYN, AKAP13, ITGB1, OGFR, ADAM2, PGM3, FAH, ITM2B, TIMP1, ATP2A1, ADAMTS2, ACO1, VPS37A, PRSS2, IL1R2, ACP1, RFTN2, SCG3, PCDHGA8, HDGFL2, LYPLA2, CRIP1, RPL18, LARS1, SNRPD3, DNAJB11, DNAJB6, DUSP3, DARS1, PTPA, PAFAH1B3, EML2, CIITA, PCDH10, XYLT1, IMPA1, YARS1, LAMP1, ACE, SNRPA, GRHPR, LTF, TMEM109, ADPRS, RAP1GDS1, GNAI2, ANGPTL2, ACO2, DNHD1, GART, ADGRE2, ZC3H18, STK24, CD44, CYP4F3, HBG2, GSTT2, APBB1IP, CDH5, HSPA5, SLC2A4, ARPC5, EFHD1, GRIP2, PSMD6, PLOD2, FST, FAM9C, VBP1, H1-5, SLC4A1AP, ACLY, PSMB1, CTSA, VNN2, TMEM132E, NDC80, CFL2, ARPIN, NUCB1, BID, TKFC, DBN1, CRELD2, AGA, PSMB4, TSG101, GRIA2, ARHGAP30, XRCC5, ADGRL3, SRSF3, ALDH1A1, GRIPAP1, LETMD1, LANCL2, RGMB, APOD, PODN, MT2A, DPP9, RREB1, ADA, S100A11, SPINK5, TRIM25, SERPING1, ABI1, SNX3, ANKRD13A, SKP1, GALK2, PSMD12, PREP, EFNA1, DENR, VCAM1, UBA52, NARS1, GANAB, ANP32B, CGGBP1, COPS2, C8B, PGAM1, IGSF1, IL1RN, XRCC6, CRTAP, GLRX3, ALOX12, UBE2L6, HMGA1, MAP1B, IDH1, PRDX2, C9, PTGR1, NLRP5, PDAP1, RPL12, NEK11, USP4, H3C15, JPT1, ADAMTS5, DICER1, AP1B1, TBP, PHYHIP, PRKCB, SIDT2, GSDME, BLVRB, KRT16, CXCL10, SLC2A1, CALM3, RBP4, FHOD1, BCAN, ARF6, SPTBN1, ATP5F1B, NOTCH2, MATN2, BTN3A3, CD48, CYBB, HNRNPH3, PLXNB2, PSMA8, WASHC2A, GTF3C1, AAMP, C1QA, CA11, ATP6V1E1, MANBA, AKR1C3, PSMC2, FMNL1, NUCB2, TIPRL, PSMD2, PSMB10, PCDHGC3, SCN3B, PTX4, HSPA9, CHST10, LCT, TMEM59L, ANPEP, PI3, FERMT3, AZGP1, A1BG, PRDX6, STX7, PAFAH1B1, SARS1, C3, GC, DYNC1LI2, RNASE10, NUCLEOLIN, HABP2, NUMA1, TIMD4, IGFBP2, GMPPB, SIRPG, ATP1B3, PTPRK, CPN1, PDCD11, THY1, SYNCRIP, PKLR, TBC1D31, EIF4EBP1, GAPDHS, SUSD5, MYL12B, SFRP1, SEC31A, SWAP70, DAPP1, CACYBP, ARMH4, ABCC8, RPS25, TM9SF2, PGD, AP3B1, UPF1, LGI1, RPL22, SLC3A2
